Paper: PMC13663142
Gene lists read by software from the paper's tables and supplementary files (Rummagene). Names were converted to human gene symbols, whatever the organism studied; row order is not kept.

Column: 12974_2026_3971_MOESM5_ESM.xlsx-Table_S6-Unnamed_1
Genes (94): ACTN4, AGER, AGRN, ANGPTL4, CCL11, CCL13, CCL23, CD200R1, CD244, CD276, CD4, CD40, CD6, CD70, CD79B, CD83, CHRDL1, CLEC4D, CLEC4G, COLEC12, CRELD2, CRIM1, CTSO, CXADR, CXCL14, CXCL3, DGKZ, DPP10, EPO, ERBB3, ESM1, FASLG, FLT3LG, FST, FSTL3, GZMA, IFNGR1, IFNLR1, IL10RB, IL15, IL17A, IL17D, IL18, IL18R1, IL1RN, IL20, IL4R, IL7, JCHAIN, JUN, KRT19, LAIR1, LAMA4, LGALS4, LIFR, LILRB4, LTBR, MAP2K6, MAPK9, MATN2, MEGF10, METAP1D, MMP10, NCR1, NELL2, NFASC, NTF3, OMD, PDGFB, PGF, PLAUR, PRDX3, PREB, PRELP, PRKCQ, PRSS8, PTH1R, PTPN6, PTX3, REG4, SIRPB1, SMPDL3A, SPINK4, SPON1, TNFRSF11B, TNFRSF13B, TNFRSF13C, TNFRSF14, TNFRSF4, TNFSF10, TNFSF11, TNFSF13, TPSAB1, TREM2

Column: 12974_2026_3971_MOESM5_ESM.xlsx-Table_S6-Unnamed_3
Genes (99): ACTN4, AGER, AGRN, ANGPTL4, CCL11, CCL13, CCL23, CCL26, CD200R1, CD244, CD276, CD4, CD40, CD6, CD70, CD79B, CD83, CHRDL1, CLEC4D, CLEC4G, CLSTN2, CNTNAP2, COLEC12, CRELD2, CRIM1, CTSO, CXADR, CXCL14, CXCL3, DGKZ, DPP10, EPO, ERBB3, ESM1, FASLG, FLT3LG, FOXO1, FST, FSTL3, GZMA, IFNGR1, IFNLR1, IL10RB, IL15, IL17A, IL17D, IL17RB, IL18, IL18R1, IL1RN, IL20, IL20RA, IL4R, IL7, JCHAIN, JUN, KRT19, LAIR1, LAMA4, LGALS4, LIFR, LILRB4, LTBR, MAP2K6, MAPK9, MATN2, MEGF10, MMP10, NELL2, NFASC, NTF3, OMD, PDGFB, PGF, PLAUR, PREB, PRELP, PRKAB1, PRKCQ, PRSS8, PTH1R, PTPN6, REG4, SMPDL3A, SPINK4, SPON1, TIMP3, TNFRSF11A, TNFRSF11B, TNFRSF13B, TNFRSF13C, TNFRSF14, TNFRSF4, TNFSF10, TNFSF11, TNFSF13, TPSAB1, TREM2, WNT9A

Column: 12974_2026_3971_MOESM5_ESM.xlsx-Table_S7-Unnamed_2
Genes (18): CD160, CD276, CEACAM21, CKAP4, CRIM1, CSF1, EPO, ESM1, FABP1, FSTL3, IL4R, LAIR1, PRELP, SHMT1, SPON1, TIMP3, TNFRSF11B, VEGFD

Column: 12974_2026_3971_MOESM5_ESM.xlsx-Table_S8-Unnamed_2; 12974_2026_3971_MOESM5_ESM.xlsx-Table_S8-Unnamed_3
Genes (8): CD276, CRIM1, EPO, ESM1, LAIR1, SPON1, TIMP3, TNFRSF11B

Column: 12974_2026_3971_MOESM5_ESM.xlsx-Table_S8-Unnamed_4; 12974_2026_3971_MOESM5_ESM.xlsx-Table_S8-Unnamed_5
Genes (12): AGER, CD6, COLEC12, CRELD2, CXADR, FST, IL10RB, PDGFB, PLAUR, PTH1R, TNFSF10, TNFSF11
